Paper: PMC9708086
Source: Rummagene, which extracts columns of genes from supplementary tables. Genes are given as human symbols even where the study used another organism, and not in the table's order.

Column: elife-79676-supp1.xlsx-SMC5_BioID-Supplementary_file_1_Mass_spectrometry_identification_of_SMC5_interacting_proteins_labelled_by_SILAC_and_BioID
Caption: available in the PRIDE database (https://www.ebi.ac.uk/pride/archive) under the accession code PRIDE PXD033923 and in **Supplementary file 1**  Mass spectrometry identification of SMC5 interacting proteins labelled by SILAC and BioID
Genes (649): AATF ACAT1 ACIN1 ADAR ADNP AFDN AFF4 AHCTF1 AHNAK ALYREF ANAPC4 ANKRD11 ANLN ANXA11 APEX1 API5 ARID1B ARID2 ARID3B ATAD2B ATAD5 ATF7IP ATP5F1C ATP5IF1 ATP5PD ATP5PO ATRX ATXN2 ATXN2L BAZ1A BAZ1B BAZ2A BAZ2B BBX BCAS2 BCLAF1 BCORL1 BEND3 BICRA BLM BOD1L1 BPTF BRCA1 BRCA2 BRD2 BRD4 BRD7 BRD8 BRD9 BRIP1 BUD13 BUD31 BYSL C19orf53 C1QBP C1orf174 C1orf35 C5orf24 CAAP1 CALD1 CAST CBLL1 CBX1 CBX2 CBX3 CBX4 CBX8 CCAR1 CCDC137 CCDC174 CCDC50 CCDC86 CCNK CCNT1 CCT8 CD2AP CDC5L CDC73 CDCA2 CDCA5 CDCA8 CDK12 CDKN2AIP CEBPZ CENPC CENPT CEP170 CHAF1A CHAMP1 CHCHD3 CHD1 CHD3 CHD4 CHD7 CHD8 CHERP CIC CIZ1 CKAP4 CKMT1A CKS1B CLINT1 CLTC CNBP COIL COPG2 COX4I1 COX5A COX6B1 CPSF6 CPSF7 CRIPT CS CSTF2 CSTF3 CSTPP1 CTCF CUX1 CWC22 CWC25 CWF19L2 CYB5A CYC1 CYCS DACH1 DBN1 DCD DDX1 DDX10 DDX17 DDX18 DDX21 DDX24 DDX41 DDX42 DDX46 DEAF1 DEK DGCR8 DHRS4 DHX15 DHX9 DIDO1 DKC1 DLGAP5 DNAJC8 DNMT1 DNTTIP2 EBNA1BP2 EDF1 EEF1D EEF1G EEF2 EIF2S2 EIF3L EIF4A1 EIF4B EIF5 EIF5B ELAVL1 ELF2 ELOA EMD ENO1 EP400 EPB41 EPB41L3 EPRS1 ERH ESF1 EWSR1 EXOSC10 EXOSC9 FAM168A FAM76B FANCI FANCM FARSB FEN1 FIP1L1 FKBP3 FLNA FNBP4 FOXC1 FSAF1 FTSJ3 FUBP1 FUS GATAD2A GATAD2B GNL2 GNL3 GPATCH1 GPATCH4 GPKOW GTF2E2 GTF2F2 GTF2I GTSE1 H1-10 H1-2 HACD3 HCFC1 HDAC2 HDGFL2 HDGFL3 HDLBP HEATR1 HELLS HIVEP1 HMG20A HMGA1 HMGB2 HMGB3 HMGN1 HMGN2 HMGN4 HMGXB4 HNRNPA0 HNRNPA3 HNRNPAB HNRNPH1 HNRNPL HOXB9 HP1BP3 HSD17B10 HSP90AB1 HSPD1 HTATSF1 ICE1 IGF2BP1 ILF2 ILF3 IMMT INCENP ING1 IRS4 ISY1 JMJD1C JUN JUP KHDRBS1 KHSRP KIF18B KIF23 KIF4A KIFC1 KMT2A KNL1 KNOP1 KPNA3 KPNB1 KRR1 KRT18 L3MBTL3 LARP1 LAS1L LBR LCOR LDHB LEMD3 LENG8 LIG3 LIN28B LMNA LMNB1 LRRC59 LUZP1 LYAR MACROH2A1 MANF MAP4 MAP7D3 MAZ MBD3 MBD4 MCM4 MDC1 MDK MEAF6 MECP2 MED1 METAP1 MFAP1 MGA MKI67 MLLT1 MLLT6 MPHOSPH10 MPHOSPH8 MRE11 MRPL1 MSL1 MTA1 MTDH MTX2 MYBBP1A MYBL2 NAT10 NBN NCBP3 NCOA6 NCOR2 NDUFA10 NDUFA8 NDUFB10 NDUFS5 NDUFS6 NDUFS8 NDUFV2 NDUFV3 NFRKB NIFK NIPBL NKX2-5 NOC3L NOL10 NOL11 NOL6 NOL7 NOLC1 NONO NOP16 NOP2 NOP53 NOP56 NOP58 NOSIP NPAT NPM1 NR2C1 NR2C2 NSD1 NSD2 NSD3 NSMCE1 NSMCE3 NSMCE4A NUCLEOLIN NUDT21 NUFIP2 NUP153 NUP98 NVL PA2G4 PABPC4 PAF1 PARN PARP1 PAXBP1 PC PCBP1 PCCA PCF11 PCM1 PDAP1 PDCD11 PDS5A PDS5B PEF1 PELP1 PHB2 PHC3 PHF14 PHF2 PHF3 PHF5A PHF6 PHIP PINX1 PLRG1 PMS1 PNN POGZ POLH POLR1F POLR2A POLR2I PPHLN1 PPIL4 PPP1CC PPP1R10 PQBP1 PRCC PRDX1 PRKDC PRPF19 PRPF3 PRPF31 PRPF4 PRPF40A PRPF6 PRPF8 PRRC2A PRRC2C PSIP1 PSPC1 PTBP1 PTBP2 PUF60 PUM1 PUM3 PWP2 QSER1 RACGAP1 RACK1 RAD18 RAD21 RAD51AP1 RAE1 RAI1 RAN RANBP2 RANGAP1 RBBP6 RBM11 RBM14 RBM17 RBM19 RBM25 RBM26 RBM28 RBM3 RBM33 RBM4 RBM6 RBM7 RBMX RCC1 RCC2 RCL1 REXO4 RFC3 RFC4 RFX1 RIF1 RNF169 RP9 RPL10A RPL11 RPL22 RPL23 RPL27 RPL30 RPL5 RPN1 RPRD2 RPS12 RPS14 RPS16 RPS18 RPS19 RPS20 RPS21 RPS25 RPS28 RPS29 RPS3 RPS3A RPS4X RPS5 RPS7 RRBP1 RREB1 RRP1 RRP15 RRP1B RRP8 RRS1 RSBN1 RSBN1L RSF1 RSL1D1 RTCB RTF2 RTRAF RUVBL1 SAFB SAFB2 SAP130 SAP30BP SART1 SART3 SCML2 SDHB SEC16A SEC61B SENP6 SERF2 SETD2 SETX SF1 SF3A1 SF3A3 SF3B1 SF3B3 SF3B4 SF3B5 SFPQ SGO2 SIMC1 SLC25A3 SLC35F3 SLC4A1AP SLF2 SLTM SLU7 SLX4 SLX4IP SLX9 SMARCA4 SMARCA5 SMARCC1 SMARCC2 SMARCE1 SMC5 SMC6 SMCHD1 SNRNP200 SNRPA SNRPA1 SNRPC SNRPD2 SNRPD3 SNU13 SNW1 SON SPEN SREK1 SRFBP1 SRP14 SRRM1 SRRT SRSF1 SRSF7 SRSF9 SS18L1 SSRP1 STAU1 SUMO1 SUMO2 SUPT16H SURF6 SYNCRIP TAF15 TAF3 TAF4 TAF6 TAF9B TARDBP TASOR TASOR2 TBL3 TCERG1 TCF20 TFAM TFIP11 THOC1 THOC2 THOC3 THRAP3 TIAL1 TMPO TOP1 TOP2A TOP2B TOPBP1 TOR1AIP1 TOX4 TP53 TP53BP1 TPR TRIM24 TRIM28 TRIM33 TRIP12 TRIR TSLIG2 TSLIG3A TSLIG3B TXNL4A U2AF2 U2SURP UBAP2 UBAP2L UBN1 UBN2 UBTF UQCRC1 UQCRC2 UQCRH USP36 UTP11 UTP14A UTP3 VDAC1 VDAC2 VDAC3 VEZF1 VPS72 VRK1 WAC WAPL WBP11 WBP4 WDR3 WDR33 WDR36 WDR43 WIZ WWOX XRCC5 XRCC6 XRN2 YEATS2 YTHDF2 YWHAZ ZBTB33 ZBTB9 ZC3H11A ZC3H13 ZC3H14 ZC3H15 ZC3H18 ZC3H4 ZCCHC7 ZDBF2 ZFR ZHX3 ZKSCAN4 ZMAT2 ZMYM4 ZNF148 ZNF174 ZNF280C ZNF281 ZNF318 ZNF326 ZNF346 ZNF362 ZNF384 ZNF512B ZNF609 ZNF638 ZNF644 ZNF711 ZNF830 ZSCAN21 ZZZ3
